Paper: PMC7983877
Gene lists read by software from the paper's tables and supplementary files (Rummagene). Names were converted to human gene symbols, whatever the organism studied; row order is not kept.

Column: MEN-21-690-s001.docx-1-Table_S2_2
Caption: two sets of species‐specific TaqMan qPCR systems (TAG Copenhagen) (Text A in the Appendix **S1**)  Appendix S1  Click here for additional data file
Genes (9): MT-ATP6, MT-CO1, MT-CO3, MT-ND1, MT-ND2, MT-ND3, MT-ND4, MT-ND5, MT-ND6
